Source: Rummagene, which extracts columns of genes from supplementary tables. Genes are given as human symbols even where the study used another organism, and not in the table's order.

Genes (19): HMGB1 OAS2 GBP1 IRF7 TLR3 IRF9 IFIT2 HLA-C RIGI HLA-A IRF1 HLA-B IFIT1 OAS1 CDKN1B IFIH1 TAP1 TAPBP B2M
Column: 41467_2021_25728_MOESM4_ESM.xlsx-Fig_2a-Unnamed_0; 41467_2021_25728_MOESM4_ESM.xlsx-Fig_2b-Unnamed_0

Genes (9): OAS2 IRF1 GBP1 TLR3 IFIH1 OAS1 RIGI MX1 IFIT1
Column: 41467_2021_25728_MOESM4_ESM.xlsx-Fig_3a-Gene; 41467_2021_25728_MOESM4_ESM.xlsx-Suppl_Fig_5a-Gene

Genes (1241): CCL2 ELOVL5 NFAT5 JAK1 EMP3 PSMD3 IPO4 ADGRG1 KIF18B IL32 PNN FARSA CLCN2 MLLT11 COL7A1 SNRPA SERPINE2 EIF4G2 IARS1 EIF4E SOCS3 POSTN INVS KTN1 RCL1 SLC25A3 IFIH1 ARID5B PNP DONSON PCLO TGIF2 SAMD9L RAB38 PRPS1 PTPRCAP PVR TMEM97 CD74 CR2 TCEAL9 FRMD6 TNFRSF12A MYBBP1A VCAM1 NLK PRPS2 PSMA7 LAMC2 NKX3-1 USP1 EFEMP2 PTPN1 RNF31 MYD88 DNAJB4 LPIN1 LILRB3 BPGM NIP7 IGFBP4 BARD1 RPS3 STK17B KLF2 ERH S100A13 IFI27 NPM1 RNPS1 KIF22 CDK1 PSMB2 IFRD1 JAK3 RPL18 EXOSC7 TRIM28 STAT6 HMGB3 SMC4 NUB1 RFC2 TRPC4 UBE2I APEX1 ADAR KAT7 THBS1 ETF1 PPRC1 SLCO3A1 PDLIM3 ABCG2 BMP1 PPIA PFN2 WNT10A PA2G4 DTD1 CDKN1C CAV1 PMEPA1 EXOSC8 RNASEH2A COL16A1 CLNS1A STAT2 FSTL1 SLAMF7 UBR7 LAMA3 NID2 SOD2 RAB20 CCN2 HOXA9 TUBG1 TP53BP1 RAI14 APOL6 IRF9 STAG1 CTDSP1 CNTN1 SLC39A8 PSMB8 TSPAN4 CALD1 ISOC1 NOLC1 TSEN54 KCNMA1 ORC6 STBD1 CTDSPL2 CFB HNRNPA2B1 ARMCX2 ZFPM1 PPM1D CDKN1A ABCE1 FNTB CCT5 PLK1 FLOT1 TCEA2 AIMP2 CALCOCO1 CHD6 POU2F3 RORA SNRPA1 CREBRF ITGB1 GBP4 TATDN1 STMN1 MARCKS SIRT3 IL7 RPA2 PEX11A MAP3K8 CXCL1 MAD2L1 CBR3 SCG2 IFNAR2 CXCL9 PABPC1 SYNPO HNRNPD SRM ILF2 MCM7 EIF3B MCM6 SAMD9 WNT5A EIF2S2 SUV39H1 PSIP1 PHF13 TPST1 TUBB CTSF CIITA MLLT3 TXNDC16 ZNFX1 VDAC3 SLC44A1 RRAS APP SPC24 LUM TRAF1 MRPS18B FOXA1 RPS19 TXNL4A PFN1 CENPE SPPL2A COL4A1 CASP1 ENO3 NICN1 PTTG1 TIMP1 PABPC4 LPAR6 UBD FERMT2 CSTF2 HCAR2 CKS2 SRSF7 ZEB1 PWP1 WEE1 DAPP1 XAF1 P2RX4 LPAR3 HLA-C POLD1 GJA1 TPD52L1 PLOD2 CCT7 AK2 WRN USP2 JUN TSNAXIP1 BCL3 PSMC4 TUFM PPAN PTPN2 NMI PCOLCE2 INHBA SOCS1 ATP1B1 NXPH4 SMC1A IRF5 SLC41A1 ASF1A TARDBP ITGAE CHEK1 MSX1 SDC4 PLOD1 SAMHD1 HOMER2 EIF5A MAGEE1 RIGI STAC ATAD2 ECM2 GRWD1 NBN HOXA10 PSMC6 PLPP1 CCT3 SPOCK1 PLK4 HNRNPC CRLF1 BIRC3 IFI44 P3H4 GABBR1 HPRT1 KLF9 LCP1 MDFIC TYMS CCN1 IFIT3 CCL5 RGS5 PLSCR1 IGFBP7 BTG3 MARCKSL1 ETS2 CBX3 ACTN4 CDC45 PHLDA1 PLK2 RAN PPM1G TACC3 XRCC6 SIN3A IRF7 RPS6KA4 FLNA COL11A2 FAM120A CHRNB1 TGFB1 GBP6 RHOQ PLEKHA5 GPR18 ITGA5 SEC63 UBE2D3 PRPF31 POLA2 E2F8 SMPD3 CD200 RPL14 POLD3 NFKB1 ST3GAL5 RAD1 PHC1 IGFBP5 TRIB2 SERPINF1 PAN2 PES1 SLC1A1 ICAM1 PDS5B LOXL2 NR4A2 MAML2 TNIP1 TIMELESS MYADM ORAI1 PPIC LRCH1 MT2A VEGFA CCRL2 PHB2 LARGE2 ZDHHC8 ELF1 RIPK1 CCDC107 SPAG5 DUT NFKBID RANBP1 CNN3 APPL1 APOE CSF1R CCND1 RUVBL2 CLEC7A PRDM5 IL15RA MAN1A2 RBPMS STX4 PSMC3IP PSMD7 MELK PGK1 MYC LBR TSC22D1 EIF3J UBE2T ADCY9 TOR1B CXCR5 EEF1B2 GLO1 SCG5 LOX CXCL16 CKS1B WRAP53 TDRD7 RAI1 GLIPR1 TRIM5 MOB3C VDR NFKBIB STARD7 PTGES3 NFIX ABHD8 EPS8 CAP2 HOXA3 NFKB2 DUSP4 MLLT6 SLC29A2 ING3 WNT10B TNFRSF9 GPC1 NAMPT SFRP1 MPHOSPH10 VEGFC STXBP1 DDIT4 HLA-A UBE2E1 LGALS1 RRM2 MRPL52 FOS TNFRSF1B ARPC1B CELSR3 LY6E TRIM21 TRIM44 CCNE1 S100A6 IL27 TUT1 HLX PNPT1 ITGB3 TGFBR3 PURA BHLHE40 SPP1 HBEGF MXD3 CD59 PRSS23 RNF43 CASP4 SLBP OXTR NOP2 CASP3 RPS6 PTHLH GINS3 EIF2AK2 ZMYND11 LGALS3BP DEPDC1 NCAPD2 FUCA1 CDKN2C IFI30 IL15 LDHA GRK5 RSAD2 DYNLL2 NAP1L1 HSPD1 SLC3A2 EFNB2 TP63 BUB3 COL1A1 CUL1 COL6A2 TNFSF10 ZW10 PTPN12 DOCK4 DCTPP1 TFPI2 SORD RFX5 CD274 TAPBP IER5 HMG20A NDUFAF4 WIPF1 RPA1 MUC4 ZFP30 BMP2K MITF H2AZ1 NUPR1 DCLRE1B ARL3 SLC66A3 RRM1 GADD45A DHX15 MEST SMC3 PSMB10 MAPK6 SOCS2 TXN ADGRE2 PSMA3 SF3A1 UNG TES BAZ2B YWHAQ RBBP7 ZDHHC24 DSC2 COL6A1 PROCR PLXNB1 G3BP1 SIX5 ILF3 CUEDC1 CMTM8 KLF4 PSMB3 COL4A2 HSP90AB1 KARS1 PMS2 CHEK2 HK2 TNFAIP2 CDC42SE1 BASP1 MATN2 DCLK1 PDE2A LAMB1 COL18A1 ID2 PIM1 CAD PCBP4 CENPM ENTPD1 DKK1 EED CAPG MRTO4 NCAM1 RND1 EMP1 RRP8 GSPT1 SRPK1 SERBP1 OASL CXCL3 PHB1 CDKN2A TNFSF15 BTG1 SMAD7 MSN HSD3B7 PDE8A COMT RANBP10 SSBP2 JUND HPGD GKAP1 GNL3 NOP56 CLIC4 VAMP8 RAD51C PHF5A IER3 BATF2 NUP153 KLF10 SRI TRA2B MATN3 LPP CDCA3 FKBP7 NCOA7 CREB1 ALG6 RPL34 CCT4 PSMD14 GATM CTCF RCAN3 ANP32E AURKB EIF4A1 GATA2 NFKBIA RPS2 MGST1 DNAI4 EVL IL1B PTN NNMT POLD2 HNRNPA3 NCOA3 TRIB3 SUPV3L1 COPS5 FGF1 MMP9 LMNB1 PSMA6 NREP TAGLN NBEA NOC4L CDK4 STAT1 NAV3 ETNK1 CCNA2 PSMA1 TGM2 PLXDC2 TPM1 AK1 HLA-DMA DDX60 GPM6A MLH1 QSOX1 MYL9 RABEPK MYLK UBE2L3 DDX39A COPA PPP1R18 PDRG1 OAS3 KIF4A LRRFIP1 REL PML BUB1B PSMB9 PTPRU ZMYND15 EIF3D INHBB NUDT21 RSL1D1 SENP6 HNRNPA1 TAF1D MRPL23 PARP8 LSM2 ASH1L MFAP5 DUSP8 CASKIN2 WDR43 UPP1 TTC3 EIF2S1 CBX5 FSTL3 SNRPB NDUFAB1 GPBP1 COL11A1 IL6 C1S MACF1 CLOCK TIAL1 GBP2 APOBR CRIP1 UBE2L6 ARHGAP4 PSME1 ITGA2 CXXC5 GCH1 GINS1 HMMR RPL22 ANPEP USP18 REST GNAQ SYNCRIP SSRP1 IL18 DAPK2 RRBP1 DMD ERN1 BST2 STMN3 RIPK2 CDK6 NHP2 STX19 PBXIP1 STAT3 SRSF2 CYLD SRSF3 SF3B3 MPRIP ADCY5 WDR74 MOV10 NACC2 RAB27A CDC25A BLCAP XPO1 NFIB MARCHF1 RAD23B CD47 UPF2 SNX10 ADAM12 MCM4 AREG PRMT3 IRF1 ACP1 NASP HDAC11 UTP20 HERC6 DNMT1 SOX4 NOP16 RSF1 NDUFB9 NDRG2 IFI35 RPS5 CCT2 BRMS1L TXNIP NIPSNAP1 RAB11FIP5 CSE1L LAS1L ITPKC PDLIM2 ATF3 HNF4A DIAPH3 CDK2 ITGB5 GPRC5B S100A4 IER2 PSMA2 IL4R CDKN3 VDAC1 IMPACT PTTG1IP ORC2 KDELR3 NTM UGDH LGALSL CFH CYC1 KPNB1 KIF2C SYTL4 HELLS HOXA5 LOXL1 ERRFI1 MCM2 GDPD5 RRP12 SLC6A8 NOTCH2 CISH IL10RB SIRT2 ASAH2 SARAF CTHRC1 ABCA7 KRABD3 DBP F3 CAPRIN2 TNC LAMC1 SH3GLB1 RBMS1 TOP2A CALU IFI44L BYSL PRKDC ADGRA3 PSMD8 CASP8 SDC1 CDKN1B AHRR ZBTB20 OAS2 GATA3 NR2F2 TRIM14 PKIA DSCC1 EIF4H BDNF NOD1 CRIM1 ABL1 SERPINE1 ALDOC HUS1 GLUL RASGRP4 TRAFD1 XPOT KRT23 SERPING1 U2AF1 NAA38 OGFR POLE4 IGF2R ACOT2 PCDH12 SLC19A1 DDX21 RAD21 PARP14 PSMD1 LAMP3 EXOSC5 MMS22L DUSP1 RPS10 SET SKI FBN1 PFKP PLOD3 ILK PTX3 S1PR2 KMT2E MFGE8 HDDC2 TRAF4 CDH2 PNKD FN1 CTSZ PTGER4 SNRPD1 RAPGEF6 MAP3K6 ADM AKT1S1 TPM2 EIF1 SPON1 SNRPD3 TESK1 EIF4G1 RIN2 NUP107 SGCE MSI2 ESPL1 PHLDA2 VBP1 HMGB2 IRF6 ID1 CEBPB RGS2 GOT2 CSF1 FBLN5 ANKH TINAGL1 DLGAP5 ELOVL6 LST1 DCK COL6A3 ITGB7 SELL LYSMD2 HDGF PCNA LIG1 SARDH AKTIP CBX4 HNRNPR NT5E CNN2 HLA-B EPB41L4B ASTN2 SECTM1 SLC25A28 IFITM1 SMARCC1 LSM7 SSPN F2R UBE2S POLE VAMP5 NCBP2 DAB2 RRP9 COL9A3 PTGS2 ENAH DAP3 PER1 TRIM26 SLC12A2 EDIL3 ARL4A MMP14 CERS4 SMOC1 EIF4A2 MOXD1 MIA MADCAM1 LTB GREM1 ST8SIA4 ABI3BP STK10 PPP1R13B IFIT1 PCBP1 MFNG TRIM25 CILK1 CACNA2D1 C1R NFKBIZ CDC25B BCL6B TAP1 TFRC ALCAM ESAM DPYSL3 COX5A GNB5 TMPO SMC6 TFDP1 ENO2 IPO7 APLP1 POP7 ECM1 FGF12 NCBP1 TBC1D17 HOXC4 RPL6 VCAN RELB MX2 CD44 PPP1R8 PRDX4 COL5A1 JUNB ARHGEF5 SNAI2 SP110 GABARAPL1 HTR2C TRIP13 ID4 HSPB8 RPA3 VEZF1 ADRB2 PTPN6 IMP4 YWHAE ZNF503 PPIB RHOB HMGA1 MCM3 HDAC2 SSB CYP1B1 MYBL2 MKI67 ENG DNAJB2 FBLN1 ACOX1 SCN1B CEBPD IFIT2 ADARB1 BMF ODC1 GNGT2 SRSF1 TPM4 CIT BRCA1 FBL EZH2 TCP1 SNRPB2 EPRS1 DST DEK TLE1 AURKA EHF SHMT1 MCM5 GCAT SPARC NUP93 COL12A1 CXCL10 HNRNPU TJAP1 KITLG VIM PARP12 FCGR1A C1QBP BAG3 BARX2 CXCL11 DUSP2 CASP7 PELI1 HIVEP1 RBCK1 RAD51AP1 RFC4 BIRC5 RFC3 KAZALD1 HSPE1 UBA2 NME1 THSD1 IFITM3 TNFAIP3 FOSB PBX3 CANX WDR90 IL18BP UBE2H GNG4 CNBP PARP9 LYAR TRIM47 PPFIBP2 PDLIM4 PRIM2 MX1 PCOLCE SMAD1 IL18R1 ASF1B BRCA2 MVP TIPIN CCNB2 IL6ST TMEM140 CCP110 ARHGEF10L SPC25 PHYHD1 NUP205 TIMP3 PIGR NEDD9 SNRPD2 NLRC5 KMT2A CHD4 SNRPG RPLP0 DGKA MAP7 RNF213 H2AX IRF2 CDC20 ZKSCAN1 TGFBI PTOV1 AMOTL1 IFITM2 RABEP1 ARHGEF2 TK1 B2M SERPINH1 ZFP1 PLAUR LATS2 SGCB FAS SSBP1 RAD50 IFNGR1 TBR1 TRIM32 ACTA2 TMBIM1 AP3S1 TP53 RAB34 MEIS1 RCAN2 UBA7 AOC2 RFC1 F2RL3 MGP RACGAP1 PRSS2 PATJ TMEM98 ZFP90 MAP3K11 PHLDB2 RAP2C ITSN2 LRP1 ISG15 WARS1 DDX18 TSPAN6 KLF6 OAS1 TFE3 FASTKD4 TCOF1 PAQR7 RBP1 SP6 FHL1 KPNA2 FAM117A POLE3 PSME2 E2F3 MAGED1 MSH2 DOCK6 PTGES PSMA4 SIX4 YWHAZ PRDX3 IL1R1 TFB2M ISG20 GLIS2 GADD45B PAICS SAT1 SASH1 CNP SH2B3 PKD2 CITED2 FOXP1 DNAJB9 PPP1R15A NAB2 MTHFD2 LIX1L CLK1 HIF1A LUC7L3 SLC16A6 RILP PLPP3 SERTAD1 NRIP1 AFF4 TCF19 JAK2 GAS1 DDR1 PUS1 ITGAV IMPDH2 EIF1AX WNT4 UACA RASSF2 IGFBP3 CDCA8 ITM2C IGFBP2 LAP3 GINS4 MRPL9
Column: 41467_2021_25728_MOESM4_ESM.xlsx-Fig_3d-Gene

Genes (10): IFIT2 RIGI IFIH1 GBP1 IFI44L MX1 OAS2 IFIT1 OAS1 TLR3
Column: 41467_2021_25728_MOESM4_ESM.xlsx-Fig_3h-Gene

Genes (8): MX1 IFIT1 OAS1 IFIH1 RIGI IFI44L TLR3 GBP1
Column: 41467_2021_25728_MOESM4_ESM.xlsx-Fig_3j-gene

Genes (22): RIGI IFIH1 HLA-B CDKN1B VSIR OAS2 GBP1 B2M LGALS9 HLA-A TAPBP TAP1 IFIT2 IFIT1 CD274 VTCN1 HLA-C TLR3 HMGB1 IRF9 IRF7 IRF1
Column: 41467_2021_25728_MOESM4_ESM.xlsx-Fig_4c-Unnamed_0

Genes (6): BBC3 BCL2 MCL1 PMAIP1 BCL2L11 BCL2L1
Column: 41467_2021_25728_MOESM4_ESM.xlsx-Fig_4f-Unnamed_0

Genes (13): EZH2 LMNB1 SMC2 SUV39H2 PCNA CDKN1A RBL1 CCNA2 IL6 E2F1 CDKN2A HMGB1 HMGB2
Column: 41467_2021_25728_MOESM4_ESM.xlsx-Suppl_Fig_3e-Unnamed_0

Genes (10): VSIR LGALS9 ICOSLG PVR CD47 CD276 PDCD1LG2 VTCN1 CD274 CD70
Column: 41467_2021_25728_MOESM4_ESM.xlsx-Suppl_Fig_4k-Gene

Genes (21): IFIH1 IFIT2 IRF9 IRF7 OAS1 HLA-B B2M OAS2 HLA-A CDKN1B TAP1 GBP1 RIGI HLA-C HMGB1 TAPBP CD274 TLR3 VTCN1 IFIT1 IRF1
Column: 41467_2021_25728_MOESM4_ESM.xlsx-Suppl_Fig_5e-Gene

Genes (7): TLR3 TLR7 TLR8 IFIH1 TLR9 CGAS RIGI
Column: 41467_2021_25728_MOESM4_ESM.xlsx-Suppl_Fig_6c-Gene

Genes (6): B2M HLA-B IFIT1 MX1 GBP1 IRF1
Column: 41467_2021_25728_MOESM4_ESM.xlsx-Suppl_Fig_7a-gene

Genes (21): CD3D IRF9 OAS2 RIGI TWIST1 GBP1 IFIT2 TLR3 B2M CD8A TAP1 SERPINE1 CD274 VTCN1 TAPBP IRF7 IFIT1 IFIH1 FBLN1 FN1 IRF1
Column: 41467_2021_25728_MOESM4_ESM.xlsx-Suppl_Fig_8j-Gene

Paper: PMC8448826
